Gene lists read by software from the paper's tables and supplementary files (Rummagene). Names were converted to human gene symbols, whatever the organism studied; row order is not kept.

Genes (21): LGALS1, ATP6V1B1, CUBN, AQP2, BDKRB1, LRP2, ANPEP, SLC12A1, SCNN1D, CA4, AQP1, UMOD, NAPSA, PODXL, NPHS2, GGT1, CALCR, HSPG2, CD9, MUC1, RHCG
Column: fcell-03-00065.nxml--Gene_symbol
Caption: segments such as the glomerulus and Henle's loop. A summary is given in Table **1**  Proteins found in human urinary exosomes that are specific to or enriched in given regions of the kidneyPODXLNPHS2LGALS1HSPG2gp330 precursorCUBNAQP1LRP2CA4ANPEPNAPSACLCN 5GGT1APNUMODTHPCD9BDKRB1CALCRSCNN1DSLC12A3 (NCC)AQP2ATP6V1B1SLC12A1MUC1RHCG

Paper: PMC4611857
